Paper: PMC8194059
Source: Rummagene, which extracts columns of genes from supplementary tables. Genes are given as human symbols even where the study used another organism, and not in the table's order.

Column: v1.xml-Table_2-Unnamed_1
Genes (10): ARID1A BRAF BRCA1 BRCA2 GNAS KRAS MDM2 PIK3CA SMAD4 TP53

Column: v1.xml-Table_2-Unnamed_2
Genes (8): ARID2 BAP1 EGFR EPHA2 ERBB3 KMT2C PTEN TERT
